Paper: PMC9992314
Source: Rummagene, which extracts columns of genes from supplementary tables. Genes are given as human symbols even where the study used another organism, and not in the table's order.

Column: v1.xml-Table_1-Kinase
Genes (5): DAPK1, MAP3K11, MAPK8, PLK1, SULT1E1

Column: v1.xml-Table_2-Kinase
Genes (9): SGK1, ATR, PIM1, CDK10, PTK2, MAPK8, IRAK1, GRK2, AKT1

Column: v1.xml-Table_2-Family
Genes (9): PTK2, IRAK1, PRRT2, TEC, PIM1, PIP4K2A, SGK1, ZHX2, AKT1
